Paper: PMC10937974
Gene lists read by software from the paper's tables and supplementary files (Rummagene). Names were converted to human gene symbols, whatever the organism studied; row order is not kept.

Column: 42003_2024_5981_MOESM2_ESM.xlsx-Cancer_Site_of_Origin-Gene
Genes (180): AGTR1 AP1S2 ARHGAP23 ARMC9 ASGR1 ASTN2 ATP2C2 ATP6V1B1 B3GNT5 BBC3 BSCL2 BTK C16orf89 CARD10 CARD8 CDC26 CDKL2 CDKN2A CHGB CLDND1 CLIC5 COL5A2 CRB3 CREBL2 CTAGE9 CTCFL CTNND1 CYB561 CYB5B CYP1B1 CYP2S1 CYP3A5 DEMA1 DENND3 DLX5 DMGDH E2F3 EBF3 EDA EFHD1 ELMO1 ENPEP EPCAM ETV5 FAT2 FCRLB FDPS FDXR FKBP8 FXYD6 GAL3ST1 GALNT14 GATA3 GGT5 GJB5 GNL3L GPM6A GPR35 GPX2 GPX8 GRHL3 GSPT2 GYS1 HEPH HHEX HOXA11 HOXA4 HOXA7 HOXA9 HOXB5 HOXD8 HSD17B4 ID4 IL3RA IRX5 KCNJ15 KCNK5 KLF15 KRABD3 KRT17 KRT8 LDHB LGALS9C LPCAT2 LTBR LY6K LYPLAL1 MAMSTR MARVELD2 MEIS1 MGP MIER2 MMP17 MSX1 MTA2 NACA2 NAP1L5 NAPSA NFE2 NKD1 NRARP NRBP1 NTRK3 ONECUT2 P2RY14 PABPC3 PAX8 PHC1 PITX1 PLOD3 PPARG PPP3CC PRAME PRDM15 PRLR PRSS16 PRSS3 PTGR1 RAB11FIP1 RAB34 RAB38 RAPGEF3 RC3H2 RGPD1 RHOV RNF43 RNLS RPL30 RPL39L RPS7 S100A1 S100A2 SALL4 SFN SFTPD SGK2 SH3TC1 SH3TC2 SIX1 SLC1A3 SLC29A4 SLC34A2 SLC45A3 SNCA SNRPN SPN ST6GALNAC1 STAT6 STEAP2 SVIP SYCP2 SYDE1 SYT1 TBC1D16 TBX18 TERF2IP TES TFPI TFRC TG TMEM101 TMEM140 TMEM37 TP63 TRPS1 TSPAN10 TTYH2 TWIST2 UPK3B WASL WDR17 WNK2 YAP1 ZC3H12D ZC3H13 ZDHHC9 ZNF280B ZNF512B ZNF880 ZNF92

Column: 42003_2024_5981_MOESM2_ESM.xlsx-Cancer_Lineage-Gene
Genes (73): AMOTL2 ANXA8 BACE2 BSCL2 C19orf44 CARD10 CDH1 CDKAL1 CHGB CLDN3 CORO2A CYB5B EDNRB ELMO1 EMILIN1 EMP2 EPCAM ETV5 FBLN1 FBXL17 FBXO16 FGD3 FLNC GNA15 GPM6A HGD HOXA9 HOXD8 IFFO1 KRT18 LLGL1 LTBR MEST MITF MLLT11 MXRA8 NACA2 NFATC3 NFIX PABPC3 PCOLCE PHC1 PHYH PLXNB3 PTER RAB11FIP1 RBM47 RNASE4 S100B SALL4 SELPLG SEMA4G SEMA5A SERPINE2 SFN SH3BP1 SHANK2 SLC1A3 SNAP23 SNCA STAT6 SYT1 TBC1D16 TES TET1 TJP1 TP63 TRIM29 TSPAN10 TSPAN6 TTC22 TWIST1 ZNF90

Column: 42003_2024_5981_MOESM2_ESM.xlsx-Cancer_Site_of_Origin_-_Mets-Gene
Genes (145): ADAMTS1 AGTR1 AP1S2 ATP6V1B1 B3GNT5 BBC3 C16orf89 CABYR CARD10 CDKL2 CDKN2A CHGB CLIC5 CRB3 CTCFL CTNND1 CYB5B CYP1B1 CYP3A5 DEMA1 DLX5 DMGDH DNAJB12 EBF3 EDA EFHD1 EPCAM ERCC5 ETV5 FDPS FDXR FHDC1 FKBP8 GABRE GAL3ST1 GALNT14 GATA3 GATM GGT5 GJB5 GLS GNL3L GPR35 GPX8 GSPT2 HEPH HHEX HOXA11 HOXA7 HOXA9 HOXB8 HPS5 HSD17B4 ID4 IRX5 KLF15 KLHL11 KLHL6 KRABD3 KRT17 KRT8 LDHB LY6K LYPLAL1 MAMSTR MARVELD2 MED27 MEIS1 MGP MMP17 MRPL3 MSX1 NACA2 NAPSA NKD1 NRARP NSUN2 ONECUT2 P2RY14 PABPC3 PAX8 PDS5B PITX1 PLOD3 PPP3CC PRAME PRLR PRSS16 PRSS3 PTPRH RAB38 RBP4 RC3H2 RGPD1 RNF43 RNLS ROMO1 RPL30 RPL7 RPS7 RTN4 S100A2 SFN SFTPD SGK2 SH3TC1 SH3TC2 SIX1 SLC34A2 SLC45A3 SLC4A5 SNCA SNRPN ST6GALNAC1 STEAP2 SVIP SYDE1 TBC1D16 TBX18 TCF19 TFPI TFRC TG TM4SF18 TMEM101 TMEM140 TP63 TP73 TRPS1 TSPAN10 TTYH2 TXNRD1 WASL WDR17 WNK2 YAP1 ZC3H12D ZC3H13 ZDHHC9 ZNF280B ZNF512B ZNF677 ZNF681 ZNF697 ZNF880

Column: 42003_2024_5981_MOESM2_ESM.xlsx-Cancer_Lineage_-_Mets-Gene
Genes (48): BACE2 CARD10 CD48 CLDN3 DUSP4 ELMO1 ETV5 FBXO16 FGD3 GNA15 HGD HOXD8 IFT25 IL21R KRT18 LLGL1 LOXL1 LY6K MEST MITF MTHFD1L NACA2 NFATC3 NFIX NR5A2 PABPC3 PCOLCE PTER RAB23 RBM47 S100B SELPLG SEMA4G SERPINE2 SFN SH3BP1 SNCA TBC1D16 TJP1 TMEM101 TP63 TRIM16 TRIM29 TSPAN10 TSPAN6 TTC22 TWIST1 ZNF90
